Paper: PMC8317851
Source: Rummagene, which extracts columns of genes from supplementary tables. Genes are given as human symbols even where the study used another organism, and not in the table's order.

Column: Table_1.xlsx-Table_S4-Table_S4_Pearson_coefficient_between_mRNAs_and_lncRNAs
Caption: patients(S2). Basic characteristics were distributed diversely between the two subgroups except for gender ( **Supplementary Table 1**)  Click here for additional data file
Genes (5): FBXO17 GNG11 CCNB1 KLF2 CD9
